Paper: PMC7949040
Source: Rummagene, which extracts columns of genes from supplementary tables. Genes are given as human symbols even where the study used another organism, and not in the table's order.

Column: mmc3.xlsx-correlation_ADGB_Hsa-Ensembl_Gene_ID
Caption: Supplemental File 2
Genes (98): ADGB AGR2 AGR3 AKAP14 AMY1A ANKRD66 APOBEC4 ARMC3 BICDL2 C1orf87 C6orf118 CAPSL CCDC187 CCDC60 CDH12 CDH16 CDHR4 CFAP107 CFAP126 CFAP157 CFAP276 CFAP47 CFAP52 CFAP65 CFAP74 CFAP77 CFAP95 CFAP99 CHD9NB CIBAR2 CIMIP1 CLDN3 CRISP2 CRISP3 CROCC2 CWH43 DAW1 DNAH10 DNAH3 DNAH5 DNAI2 DNAI3 DNAJB13 DRC1 DRC7 DTHD1 EHF ELAPOR1 FABP6 FAM216B FOLR1 FOXA2 FOXJ1 GAS2L2 KIF19 LDLRAD1 LRRC71 MAP3K19 MAPK15 MARVELD2 MMP7 MROH9 MS4A8 MUC13 NWD1 NXF3 OBP2A PAEP PLEKHS1 ROPN1L SACK1H SCGB1D2 SCGB1D4 SCGB2A1 SERPINA6 SLC28A3 SLC34A2 SLPI SNTN SPAG6 SPDEF SRD5A2 STMND1 STOML3 TEKT1 TJP3 TMEM190 TMEM212 TMPRSS2 TSPAN1 TTC29 TTLL10 TUBA4B UGT2B7 VWA3A WDR38 WDR49 ZBBX

Column: mmc3.xlsx-correlation_ADGB_Hsa-Gene_Symbol
Caption: Supplemental File 2
Genes (96): ADGB AGR2 AGR3 AKAP14 AMY1A ANKRD66 APOBEC4 ARMC3 BICDL2 C1orf87 C6orf118 CAPSL CCDC187 CCDC60 CDH12 CDH16 CDHR4 CFAP107 CFAP126 CFAP157 CFAP276 CFAP47 CFAP52 CFAP65 CFAP74 CFAP77 CFAP95 CFAP99 CIBAR2 CIMIP1 CLDN3 CRISP2 CRISP3 CROCC2 CWH43 DAW1 DNAH10 DNAH3 DNAH5 DNAI2 DNAI3 DNAJB13 DRC1 DRC7 DTHD1 EHF ELAPOR1 FABP6 FAM216B FOLR1 FOXA2 FOXJ1 GAS2L2 KIF19 LDLRAD1 LRRC71 MAP3K19 MAPK15 MARVELD2 MMP7 MROH9 MS4A8 MUC13 NWD1 NXF3 OBP2A PAEP PLEKHS1 ROPN1L SACK1H SCGB1D2 SCGB1D4 SCGB2A1 SERPINA6 SLC28A3 SLC34A2 SLPI SNTN SPAG6 SPDEF SRD5A2 STMND1 STOML3 TEKT1 TJP3 TMEM190 TMPRSS2 TSPAN1 TTC29 TTLL10 TUBA4B UGT2B7 VWA3A WDR38 WDR49 ZBBX
